Source: Rummagene, which extracts columns of genes from supplementary tables. Genes are given as human symbols even where the study used another organism, and not in the table's order.

Genes (11): MCOLN1 PKD2 TRPA1 TRPC3 TRPC6 TRPM1 TRPM4 TRPM6 TRPM7 TRPV3 TRPV4
Column: 9.nxml--Gene_Name
Caption: disorders. These disorders have diverse clinical presentations, different inheritance patterns, and affect distinct tissues (**Table 1**)  Select Mendelian disorders from TRP channel family membersMCOLN1TRPM1TRPM6PKD2TRPA1TRPC3TRPC6TRPM4TRPM7TRPV3#614594, Olmsted syndromeTRPV4

Paper: PMC5586389
